Gene lists read by software from the paper's tables and supplementary files (Rummagene). Names were converted to human gene symbols, whatever the organism studied; row order is not kept.

Genes (1023): LST1, RUBCNL, SDCBP, AKAP19, ZNF710, MAPK3, ARHGAP26, COL13A1, DMRTC2, MAP2K3, ZNF746, TP53INP2, UBXN2B, CFAP119, ZMIZ1, CKAP4, ADGRE3, ACTB, GSK3A, SH3BP2, SPINT2, COTL1, SLC25A44, NRGN, C3AR1, GINS4, LMTK2, GABARAPL2, PFKFB2, CSF3R, BTN2A1, NAB1, PLBD1, SLC48A1, OGFRL1, ASGR2, CMIP, PRKACA, ARHGAP12, DSC2, TMEM234, SLC31A2, VOPP1, CDC42EP4, HCK, INPP5A, CCNJL, JKAMP, CHSY1, IRF2BP2, IGSF6, PPP2R5B, SFN, CSF1, KIFC3, PSAP, ARL8A, VPS9D1, EYA3, ABHD2, PHOSPHO1, FAM8A1, UBE2J1, GNAI2, SAT1, TLR10, DUSP6, RAPGEF1, PLXNC1, BMP6, GNB2, IMPA2, AREL1, PLEKHM1, ZNF554, AGPAT1, TBXAS1, CCR3, MDK, TNFRSF8, CLEC4E, SCN1B, TUBA1A, PDLIM7, SLC22A4, MMP25, TSC22D2, ABCA1, SSH2, IL17RA, PAPSS1, HAMP, IL33R, PGS1, MIEN1, SQSTM1, SF3A3, SYN1, KDM4B, RAB32, OPLAH, TOR1B, DAZAP2, LRRC75A, SYNGR2, CA4, MLF2, CAPZB, TMEM205, ANKDD1A, GSAP, PELI1, GPR160, EFHD2, PINK1, ZBTB34, BCAT1, PIPOX, LAPTM5, FKBP1A, TOR1AIP2, CTSA, PTPRE, QSOX1, CHST2, GPX1, WASHC1, CEP19, ZNF165, IP6K1, RASSF5, SKIL, ZSWIM4, EFHC2, ADORA2A, RASGRP4, CAMKK1, CTBP2, LYPD3, STK38L, ARHGEF40, ADAM9, LSP1, AGO4, GBA2, ST3GAL1, SRF, ARHGAP30, FGR, PPP1R3B, ATP6V1B2, HIP1, FFAR2, ZYX, ETS2, CHMP1B, EEPD1, TREML2, RAB31, HSH2D, GRN, C9orf72, FMNL1, LYL1, COL18A1, TP53INP1, KCNJ2, CHMP2A, DCST1, FBRS, TLE3, HEXB, SLC11A1, FRAT2, FFAR1, NOP10, ZBTB46, INKA2, RNF141, MME, CD302, PLEKHO2, DPH3, STXBP2, SH3GL1, SEMA6B, ARL4A, RGS18, NCOA4, MEFV, PRAM1, GAPT, FGD4, ASPH, MAPRE3, ARID3A, NECTIN1, ADGRG3, DBN1, GNG2, CSRNP1, FRY, WAS, PHAF1, MLLT1, ANKRD13D, CLIC4, B9D2, UBALD1, CPEB2, AMPD3, FCHO2, TMUB2, PLAGL1, SEMA4A, TLR4, AKIRIN1, ZBTB7B, SPHK1, ARAP1, SMPD2, PIK3AP1, RRM2B, FCAR, SNN, RBPJ, DNAJC5, CDC42BPG, ZNF396, SH2B2, ZNF281, LRG1, GPSM3, ZMYND15, CR1, SAXO5, SLC15A3, PHACTR1, MYO1F, GLTP, BASP1, CD14, CADM4, BCAP31, DAPK1, PADI2, ATP6V0D1, DGAT2, ZDHHC7, ARRB1, MARCHF2, SYK, UBN1, DTX4, FOXO3, GLUL, TMEM167B, TXNRD1, WBP1L, ADGRE1, RILP, SASH3, LMTK1, PPP4R1, ITPK1, TPST1, DEDD2, LYRM1, SLC12A6, SAXO6, HIC1, TUBB1, STX3, BCKDK, SERTAD3, ZFTRAF1, SVBP, IL13RA1, GABARAP, GLA, SRGN, PHC2, TTLL4, CACUL1, MINDY1, VAV1, FLOT1, TAGLN2, CRK, POR, MPEG1, ZDHHC18, GOLM2, ESRRA, TOR4A, TAF13, WDFY3, UBTD1, MGLL, MED11, MAPRE1, SLC11A2, HMOX1, GNG11, EIF4G3, LILRA1, PTPN12, SESN2, B3GNT5, EPS15L1, IVNS1ABP, NHSL2, NECTIN2, PCTP, FOSL2, S100A11, DDAH2, IRS2, PRMT2IP, MRGBP, BTBD19, DACT3, ATP6AP1, RHOG, ALOX5AP, GNA15, SLC16A6, PSMA6, SH3BGRL3, ATXN7L3, ACSL1, ZSCAN16, RGS19, CD93, ITGA2B, KCNH4, PRR7, PAK1, EXTL3, GORASP1, OLIG1, RNF24, KLHL21, AIF1, APLP2, TFDP1, HAL, IER5, NPL, TMBIM1, KLF4, ANKRD50, GLB1L, PPIF, TGFB1, GM2A, RXRA, ZMAT5, CPD, CMTM2, TALDO1, PILRA, TDP2, HSDL1, YPEL3, CETN2, TGFBR1, NINJ2, MEGF9, CLEC7A, AGTRAP, GGA1, TASL, PIK3R5, ST3GAL6, LPCAT1, VPS8, H2BC4, RAB5C, H2BC12, KLF2, ELF4, VNN2, CAPG, IL1RN, DPY19L3, PDLIM5, ATP6V0B, ADAM8, IER3, GK, VMP1, TMCC1, KREMEN1, SUPT4H1, RBM47, TRIB1, SFT2D1, CSF2RB, POU2F2, MAP1LC3B2, OSBPL11, NFE2, ANXA11, COA1, CYP27A1, ITM2B, TLR6, RFX2, GRK3, CARD19, PPCDC, DRC7, DOK3, LAIR1, HNRNPH2, CTRC, VPS37B, FHL3, NCF4, R3HDM4, NFKBID, ANKRD33B, PITPNA, MFSD1, IFNGR2, CD83, OPRL1, RALGDS, MARCHF3, KCNK7, RASSF3, MYD88, ARRDC2, MARK2, IL1RAP, SLC7A7, SLC7A11, CAVIN2, SLC36A1, PLIN5, IL6R, SLC45A4, LIG4, GRINA, LAMB3, EPHB1, H3-3A, DENND5A, TCF7L2, RIT1, F8A3, TFE3, DOT1L, FPR2, KBTBD2, PELI2, SHKBP1, CPPED1, TIGD3, MYADM, CERK, SH2D3A, NLRP3, DNAH17, ATG16L2, RETREG2, FCGR2A, GPR84, GAB1, BCL2A1, LAMTOR1, MOB3B, CLEC4D, RRAGC, ZNF333, CSK, THEMIS2, CYRIB, SERTAD2, TSC22D3, ITGAX, ARAP3, PANX2, LASP1, GNS, H2AC6, PRR5L, MYBPC3, TET2, KIAA2013, ELL, CYRIA, DYSF, ATG7, CNN2, LRRC25, CTSZ, GOLGA7, BEST1, OAZ2, PLIN4, FOSB, NOTCH1, STARD10, BRI3, FCER1G, QTGAL, SLC6A6, BRK1, PPBP, BSG, ATP2A3, LTBR, CHMP1A, RARA, STX6, SGK1, PLIN3, PLAGL2, WWP2, CAMKK2, ZNF219, ICOSLG, DCAF11, SPATA2L, MXD1, CLIC1, DOK1, CLU, C5AR1, ARSG, PLPPR2, ZFAND3, NUAK2, PNPLA6, SLC16A5, MBOAT2, SNX10, LILRB2, ARF3, CYP4F3, CD55, PIK3R6, CTDSP2, LYST, COXFA4L3, GSN, CRTC2, CD82, RENBP, KLHDC8B, GLIPR2, OMG, MNDA, GALC, RNF130, NPC2, ARHGEF17, DMXL2, PIGX, TBC1D30, PNPLA1, AGO1, LILRA2, KLHL2, RAB3D, TCFL5, ARF4, DENND3, ASAH1, ASAP1, TSC22D4, MISP3, MYO9B, LRFN1, PCBP3, DDX3X, PECAM1, CMTM6, ICAM1, TNFSF14, BTNL8, NUMB, MVB12B, RAC1, TRPM2, CHMP4B, TNFRSF1B, FAM174A, IQCE, SLC9A1, BANP, ICAM3, RASSF2, YTHDF3, TAGAP, ATP6V0A1, PFKFB3, MGAM, ACP6, CAMK1G, PDE2A, SLA, RGS2, INAFM2, PRKCD, PLEKHG3, TP53I11, TGM2, PFN1, DAP, UBE2R2, MARCKSL1, BCL3, PRKCG, PLCB3, SNAP23, SLC9D1, KCNK5, EPOR, PLD2, CHST11, REM2, FTH1, GPR157, TOLLIP, ANPEP, TMEM170B, PTP4A2, ZNF776, TPD52L2, STRN4, MAPKAPK2, CRAMP1, TIMP1, MARCKS, MGAT4B, IL3RA, CUEDC1, PHF13, CREG1, ZNF586, ZEB2, STEAP4, ATOSB, RRAGD, LAT2, MIDN, RAB20, RNF144B, SCARF1, HSBP1, MAF1, KIF13A, SPACDR, RHOQ, RNF19B, ATP6V1A, MCL1, NBPF14, SIPA1L1, FUT4, PPP1R15A, SPI1, TMBIM4, CCDC125, CPNE2, CCNG2, P2RY13, RNF145, PTGIR, TSEN34, PIM2, LGALS12, LILRB3, IMPDH1, KDM6B, RPAP3, IFITM2, SLC19A1, EMC3, ATP6V1C1, PPP1R15B, CXCR1, NECAP1, AGAP3, VPS18, ZNF487, RAF1, TMEM184B, UBASH3B, VPS37C, CDKN2D, TREM1, EHD1, CEBPA, SCAMP4, FOXO4, ITPRIP, LAPTM4A, ALOX5, ZNF628, LILRA5, E2F3, PNKD, ALDOA, AQP9, BMF, APOBR, ST3GAL2, CHST15, TLR2, LITAF, IFNGR1, FCGRT, CXCR2, LAMP2, ABCA7, MAP7D1, KIAA0513, FBXL13, CACFD1, CD63, RBM23, STK40, LRP10, SFXN5, KRT23, OLR1, EREG, NFKBIE, ASPRV1, NRBF2, GRB2, NCF2, F13A1, ADGRE2, MKNK1, NFIL3, LY96, RTN3, GLT1D1, UNC93B1, NATD1, STX10, JARID2, PARP16, TESK2, CALM3, RAB5IF, NADK, OSCAR, CDC34, RGL1, CSF2RA, CRISPLD2, FTL, SIRPA, MPIG6B, FFAR3, FPR1, SLC66A1, RILPL2, DHX34, DOCK5, ANKRD13A, FHOD1, BATF3, SLC16A3, TLR1, HYAL2, ZNF319, CITED4, FAM32A, AMN1, LMO2, SULF2, VSIR, ATG2A, UBE2D1, NFAM1, REPS2, RMND5A, KCNK6, GAB2, NDST1, BRPF3, C5AR2, TMEM127, UNC119, SLC9A8, TECPR2, S100A12, SIRPB1, TMEM120A, NOL4L, ICAM4, GFI1B, MAFG, BTG2, MOB3A, CEBPD, LSM10, RPS6KA1, RAB1B, ZNF185, ARRB2, SPARC, P2RX1, SIGLEC10, MBOAT7, NFIC, LIMK2, GPAT4, MPP1, P2RY2, GNG5, ZC3H12A, SLC35E3, SNX11, SLC68A1, PPP1R18, ABHD4, HOMER3, MMP9, ZC3H12C, SGTA, NABP1, OSGIN2, PPP1R16A, RAB40C, CD300LB, IFITM10, SNX18, PGPEP1, B3GNT8, ALPL, QPCT, MAST3, DOCK4, SERPINB1, FAM110A, ABHD5, NPTN, SUSD6, TLN1, F11R, SLC25A37, MILR1, CNTNAP3, LYN, SLC44A1, SERPINE1, JDP2, VDR, PLEKHB2, IL10RB, BLOC1S1, IKBKE, KIAA0930, IL1B, ZNF213, CD300LF, ANAPC13, NOTCH4, NBEAL2, AGPAT2, LATS2, ACRBP, ARPC5, PRDX5, TRAPPC1, HIF1A, SH3BP1, TNFRSF10C, PRKAB1, TRAPPC14, GPAT3, GPR108, GP9, ERGIC1, RCOR1, YPEL5, MMD, BIN3, LBR, CYTH4, CD58, TRIP10, ANTXR2, NINJ1, IRF5, UBE2W, CKS2, TNIP1, RAB11FIP1, TOR2A, RTN2, SLC43A2, PGRMC1, PBX2, MCTP1, NFKBIA, PRKAR2B, PSEN1, GPX3, NFXL1, TMEM164, CD53, PTAFR, TNNT3, GLIS2, ZBTB18, SYNPO, NR1H2, FKBPL, PF4, AMPD2, ADIPOR1, INSIG1, CDC42SE1, SBF2, TTYH3, NR6A1, MAP3K8, KBTBD11, CPEB4, ANP32A, VASP, MS4A6A, C10orf105, SERTAD1, NBPF10, LRRK2, TNFRSF12A, C16orf54, BID, ZNF552, PDE4B, EIF1B, LRRC4, RFLNB, SSH3, HLX, ZNF672, GRK6, MCOLN1, LYPLA1, C3, MAP1LC3A, PTK2B, DAPK2, BBC3, DUSP3, PGAP6, PGD, SLC66A2, GALNS, TYROBP, SLCO3A1, TICAM1, RIN3, DPEP3, TLR8, PTPRJ, ETV5, TOMM40L, CHPF2, ARL11, UPB1, CD9, ZNF467, DCUN1D2, MCEMP1, NCF1, CFD, FRAT1, SERPINA1, SEC14L1, IRAK2, CEACAM4, CALHM6, PTGS1, USB1, TMCC3, PPP1R12B, ECE1, DSE, TANGO2, HBEGF, PI3, IRAK3, TMEM71, BRAT1, TNFAIP6, IL1R2, PLAUR, FURIN, B4GALT1, CEACAM3, CORO1C, TIMP2, FAM53C, CYSTM1, KDM1B, CFP, PPP1R9B, ULK1, TPRG1L, ITGB2, GPCPD1, ABTB1, F12, MAP3K7CL, CXCL16, PPM1F, GPR65, TNFAIP2, SLC15A4, SIGLEC14, TMEM154, PIWIL4
Column: pnas.2002857117.sd01.xlsx-Upregulated_1071-Gene_ID

Genes (1025): TPRG1L, DHX34, GPSM3, GPR160, WASHC1, BCAT1, ABHD5, IRAK3, ZNF487, CLEC4E, CEBPA, GPCPD1, GM2A, NUMB, CD55, ATP6V0D1, KREMEN1, CARD19, SCAMP4, PLEKHG3, GSN, RRM2B, AGPAT2, PILRA, F11R, CPEB4, LPCAT1, THEMIS2, BSG, LILRB2, SPI1, SYK, DAP, PLAGL2, GAB2, LASP1, ATP6AP1, ZNF219, ZFAND3, NFE2, SEMA4A, SGTA, SPARC, ARHGAP30, NFKBIE, AMN1, IFNGR2, TTYH3, ZDHHC7, ATXN7L3, IL1RN, CTSZ, HSH2D, TP53I11, RPAP3, PHF13, EXTL3, SLC66A2, HEXB, C3AR1, TET2, GNAI2, H2BC12, ALOX5, CSK, PGS1, DCAF11, FRAT2, UNC93B1, FRAT1, LMTK1, GALNS, EIF4G3, ARF3, TBC1D30, NOL4L, MAP7D1, EEPD1, MYD88, HIP1, RALGDS, STX3, PAPSS1, RTN3, ICOSLG, TMCC3, MMD, RTN2, SKIL, COA1, SLC25A37, PRKCG, CMTM6, VMP1, PLCB3, LAMB3, QTGAL, TNFRSF8, FOSB, RRAGD, H2AC6, PPP1R15B, PI3, TYROBP, TMEM154, DACT3, RNF19B, C9orf72, LY96, WBP1L, COXFA4L3, DDAH2, PIGX, TMEM71, DPEP3, CREG1, BATF3, SHKBP1, MAPRE3, CDC42SE1, DMRTC2, ADAM8, MRGBP, F8A3, PLIN5, RASSF5, PIPOX, SLC16A5, ZEB2, FLOT1, SPINT2, ASPRV1, SLC9A1, SQSTM1, ASGR2, PFN1, FGR, TOLLIP, VNN2, MYO1F, ATP6V0A1, MAF1, SYN1, TMEM164, CD93, KBTBD11, BCAP31, PSEN1, CDC42BPG, RETREG2, JARID2, TASL, ADGRE1, GABARAP, AQP9, GLT1D1, TECPR2, RAB31, PIK3R6, TICAM1, PRR5L, LATS2, SNAP23, KDM4B, TOR1AIP2, LILRA5, AREL1, IMPDH1, VAV1, ETS2, CHSY1, TOR4A, INSIG1, ATG2A, CA4, HIC1, IRF5, RAB20, PNPLA6, CR1, BRAT1, RPS6KA1, ALDOA, MNDA, ESRRA, ADGRG3, FPR1, TIMP1, SMPD2, KLF4, ITPRIP, ZSWIM4, CAPZB, ANKRD13D, CUEDC1, ICAM3, PTPRE, NFIC, DCST1, CYRIA, SIRPB1, MYBPC3, NBEAL2, RGS19, S100A11, NPL, PGRMC1, TLR8, TOR1B, ACP6, UBE2R2, PPP1R12B, CYTH4, GRN, CAVIN2, CEP19, ZC3H12C, CCR3, IER5, ZNF586, SLC36A1, TGFBR1, PADI2, PRMT2IP, PFKFB2, GRB2, SFN, ALPL, GORASP1, CMTM2, CAMKK2, SSH3, IQCE, FGD4, ZNF185, CORO1C, LAMTOR1, ST3GAL1, CXCR1, PHC2, GFI1B, TRAPPC14, SERPINA1, SEMA6B, SLC7A11, NCOA4, RIT1, PSAP, ANP32A, DCUN1D2, TMBIM1, LYRM1, HCK, MPIG6B, LSM10, TLR4, IGSF6, PTAFR, KLHL21, ARAP3, IFNGR1, NCF4, SLCO3A1, ZNF628, TNFAIP2, GSK3A, CHMP1A, TAF13, DPH3, LRFN1, QPCT, HAMP, ARHGAP26, ATG7, CFD, HOMER3, TBC1D7, ZDHHC18, CITED4, GAB1, CEACAM4, RARA, GBA2, CD9, TLR1, RENBP, TTLL4, HIF1A, FRY, TMUB2, CPPED1, RNF141, NOP10, CLIC4, MAP3K7CL, LYL1, GNA15, IRS2, GNB2, KLF2, UPB1, BCL3, SH2B2, RASSF2, OPRL1, MVB12B, GLB1L, LMO2, APOBR, F12, UBE2J1, IER3, RHOG, COL18A1, MAP2K3, LAPTM4A, MARK2, KBTBD2, COL13A1, NLRP3, TREM1, DPY19L3, IKBKE, ZNF213, CRAMP1, TLR6, GOLM2, AGPAT1, EPOR, PLEKHB2, CAMK1G, CD300LF, RXRA, SLC9D1, MDK, LIG4, LST1, FKBP1A, OMG, PNKD, RILPL2, TIMP2, CRTC2, PPP1R18, LBR, TNFAIP6, C10orf105, NECAP1, MGAT4B, FBRS, SCARF1, ADGRE2, DDX3X, MAP3K8, NDST1, DNAJC5, MARCKS, ASAH1, ZNF467, MGAM, SIGLEC10, FURIN, FAM110A, OLR1, ZNF165, PTPN12, C5AR2, HNRNPH2, TSC22D2, ZNF710, PLBD1, EPS15L1, ARPC5, RAB1B, CNN2, SF3A3, ECE1, EIF1B, FUT4, GPR65, TLR2, MCL1, DENND3, FCHO2, KIFC3, EFHC2, CDC42EP4, BCKDK, PCTP, GPAT3, PITPNA, JKAMP, DSE, TNFRSF12A, TLE3, CYP27A1, CSF1, PPBP, KDM6B, TNIP1, TLR10, TRIP10, MOB3A, ADORA2A, E2F3, AGO4, RGL1, B3GNT5, NFKBIA, FFAR1, TNFSF14, ACSL1, TMEM120A, PRKAR2B, NAB1, SLC45A4, NFIL3, NFKBID, PLEKHM1, VPS18, ST3GAL6, OPLAH, NPC2, CKS2, PPIF, C16orf54, PSMA6, SNX18, VPS8, PIM2, DBN1, NADK, EMC3, DRC7, VPS37C, ARHGEF40, PANX2, MEGF9, TRAPPC1, SH2D3A, GALC, TSC22D4, CFP, CLEC7A, GRK6, ACTB, ARHGEF17, KDM1B, MFSD1, LIMK2, PDLIM7, PGAP6, RAC1, SUPT4H1, REPS2, B4GALT1, STRN4, TIGD3, VSIR, RGS18, RHOQ, TBXAS1, CYSTM1, LRRC25, CHPF2, CERK, BANP, FHOD1, CEACAM3, REM2, BCL2A1, CCDC125, IMPA2, CD58, UBALD1, RIN3, MKNK1, MXD1, AGTRAP, AIF1, MCOLN1, S100A12, BLOC1S1, SLC48A1, PGD, UNC119, CPD, PELI1, LRG1, SESN2, CNTNAP3, CTBP2, IL1RAP, MPP1, SLC19A1, RAB5IF, CD63, DNAH17, PTGIR, ANPEP, MARCKSL1, ZBTB7B, GLIS2, INAFM2, SLC35E3, PRKACA, AMPD2, GP9, CD53, MARCHF2, DOCK5, ZMYND15, MARCHF3, TSEN34, NBPF10, ZBTB46, ZNF554, GPR157, SAT1, ARRB1, MISP3, PRR7, TANGO2, DSC2, CDC34, FTH1, MAPK3, NCF1, LRRC75A, ARRB2, TPST1, UBXN2B, PLPPR2, STX10, CD14, CCNG2, LILRB3, GPR84, ARHGAP12, ADAM9, DUSP3, EPHB1, OAZ2, NECTIN2, PDE4B, MAP1LC3B2, ITGA2B, MAP1LC3A, SPACDR, ZNF776, GOLGA7, PLEKHO2, GLA, STXBP2, FOXO4, DOK3, TP53INP2, SH3BP2, KIAA0513, H3-3A, RAPGEF1, LILRA2, TSC22D3, FOSL2, HAL, NOTCH1, IVNS1ABP, SLC44A1, ASPH, NATD1, GRK3, AGAP3, CSF2RA, CDKN2D, RCOR1, BBC3, ATP6V1A, DAPK1, IL10RB, TFE3, TPD52L2, CMIP, TREML2, SFT2D1, DYSF, CLEC4D, CD82, SULF2, KIAA0930, LILRA1, WDFY3, DAPK2, ELF4, ZNF552, SASH3, GNG2, KCNH4, CCNJL, SEC14L1, KCNK7, CALM3, ZNF672, R3HDM4, MOB3B, CHST11, TMEM170B, GSAP, FHL3, SLC22A4, NBPF14, VPS37B, PIK3AP1, SNN, EREG, SYNPO, PPCDC, PLAGL1, ANXA11, NOTCH4, ZBTB34, DTX4, DENND5A, SPATA2L, OGFRL1, PPP1R3B, ZMIZ1, EYA3, LAMP2, RAB3D, PIWIL4, POU2F2, DOCK4, PLD2, PPP2R5B, FKBPL, CACUL1, UBE2W, CD300LB, HSDL1, OSCAR, CHMP2A, RASSF3, PRKAB1, TRIB1, ITPK1, RAB32, CPEB2, NFAM1, CFAP119, BRI3, MED11, EHD1, AGO1, ATOSB, SFXN5, GLIPR2, DMXL2, INPP5A, ADIPOR1, FCER1G, VPS9D1, PDE2A, RBM23, PPP1R15A, MYO9B, FCGRT, BMP6, PECAM1, GLUL, VDR, IL1R2, ANKRD13A, HSBP1, SSH2, MINDY1, IL6R, TXNRD1, LRRC4, MME, CEBPD, SAXO5, OSGIN2, MCTP1, CKAP4, TP53INP1, STK38L, TNFRSF10C, EFHD2, NCF2, ZNF333, P2RX1, TCFL5, AKIRIN1, BMF, SH3BGRL3, SNX11, TMEM234, MLLT1, RRAGC, GLTP, BTNL8, ANTXR2, PPP4R1, ZBTB18, PINK1, SERPINE1, NINJ1, ZC3H12A, CXCR2, FAM8A1, ASAP1, SCN1B, ARL11, CRISPLD2, DEDD2, ERGIC1, CD302, ABHD4, TCF7L2, PNPLA1, ANKDD1A, STEAP4, GNS, MMP25, RNF24, RFX2, FMNL1, RGS2, GNG5, SLC66A1, CACFD1, DOK1, SGK1, IL17RA, PLIN3, RBPJ, PTK2B, B3GNT8, INKA2, CLU, SLC9A8, KIF13A, RILP, PPP1R16A, MIDN, MYADM, RASGRP4, NRBF2, CD83, TMEM205, ITGB2, ARL8A, SIGLEC14, FCAR, PCBP3, MBOAT7, ARID3A, LAIR1, COTL1, WAS, FOXO3, TMEM184B, NR6A1, BEST1, PFKFB3, PTPRJ, SH3GL1, RMND5A, GNG11, KCNK5, GPX1, MEFV, SOD2, CPNE2, WWP2, GINS4, LRRK2, BRPF3, ANKRD50, DAZAP2, ST3GAL2, F13A1, KIAA2013, PAK1, CAMKK1, ATP2A3, NFXL1, TAGLN2, BTN2A1, PPM1F, CYRIB, SDCBP, SLA, C3, RAB11FIP1, SRGN, CSF2RB, SLC43A2, SYNGR2, P2RY2, ARRDC2, FAM174A, TGM2, CALHM6, ATP6V1C1, CTRC, HMOX1, GGA1, TNFRSF1B, ARAP1, CAPG, ULK1, ANAPC13, SBF2, ATP6V1B2, SPHK1, FAM53C, FCGR2A, ZNF746, BTBD19, STK40, SLC31A2, MBOAT2, GPR108, CADM4, BASP1, IRF2BP2, P2RY13, SIPA1L1, LYPLA1, PARP16, CRK, SLC6A6, ACRBP, ATG16L2, HBEGF, ARF4, MCEMP1, TGFB1, BID, PELI2, ZMAT5, RBM47, KCNJ2, NR1H2, IL13RA1, TFDP1, PBX2, FAM32A, HYAL2, RUBCNL, PTP4A2, B9D2, TMEM127, IL1B, SERPINB1, ETV5, SLC15A3, GPX3, MMP9, IL33R, GRINA, CSF3R, PTGS1, LRP10, GAPT, CTSA, UBN1, FBXL13, STARD10, MAST3, PHACTR1, NHSL2, NPTN, SLC7A7, ALOX5AP, PPP1R9B, GPAT4, ZNF281, UBE2D1, VOPP1, PIK3R5, CXCL16, APLP2, SLC16A3, UBASH3B, RNF145, SLC11A1, HLX, FFAR3, ZNF396, SUSD6, TALDO1, ICAM4, MS4A6A, IFITM2, USB1, SRF, GABARAPL2, IRAK2, RNF144B, JDP2, PGPEP1, CSRNP1, OSBPL11, CTDSP2, MAPKAPK2, CHMP1B, SNX10, TMEM167B, DOT1L, ICAM1, TMBIM4, MAPRE1, LITAF, ARSG, RAB5C, PLAUR, MIEN1, SLC16A6, ATP6V0B, ABCA1, CHMP4B, CYP4F3, F8A1, SLC11A2, ABCA7, SAXO6, YPEL3, CLIC1, DGAT2, FTL, TMCC1, ZSCAN16, YPEL5, MPEG1, SERTAD1, ANKRD33B, PHOSPHO1, ABHD2, IP6K1, TUBA1A, PRKCD, KLHDC8B, SH3BP1, CHST2, BRK1, CETN2, RFLNB, SVBP, IL3RA, CHST15, KCNK6, SIRPA, RAF1, VASP, FPR2, SLC15A4, MGLL, TUBB1, TLN1, TNNT3, ZFTRAF1, POR, LYN, ZNF319, LAT2, MAFG, PHAF1, TOR2A, NRGN, SERTAD2, SERTAD3, PRAM1, ABTB1, PF4, RAB40C, TOMM40L, LSP1, NINJ2, SLC68A1, SLC25A44, BTG2, TAGAP, LAPTM5, LTBR, PLIN4, YTHDF3, IFITM10, UBTD1, NECTIN1, C5AR1, NABP1, ITM2B, QSOX1, LGALS12, PDLIM5, SLC12A6, TESK2, ELL, MILR1, ZYX, STX6, BIN3, DUSP6, LMTK2, PRDX5, LYPD3, KRT23, MLF2, OLIG1, AMPD3, ADGRE3, ARL4A, RNF130, PLXNC1, FFAR2, AKAP19, ITGAX, TRPM2, NUAK2, KLHL2, TDP2, GK, LYST
Column: pnas.2002857117.sd01.xlsx-Upregulated_1071-hgnc_symbol

Genes (168): LIN52, TTC12, SYNM, H1-4, STING1, NECTIN3, SNTB2, CCDC50, NFE2L3, SYNE2, STAMBP, TTC22, SH3PXD2A, HSPA1B, BPI, COBLL1, LIG3, FZD3, IFIT1, UTRN, ACAD9, OASL, LZTR1, ZNF544, TOMM70, EMB, LMF1, ITPRIPL1, HLCS, LDOC1, RAP2A, UBA7, MAP4, GOSR2, SLC66A3, LRP8, TSLIG3B, ZDHHC11B, SH2D1A, GIMAP5, WNT7A, CLCC1, IFIT2, LRIG1, GPHN, SARM1, PALS2, SP140, OTUD7B, TRMT13, GMPPB, DEFA3, HERC6, HEG1, PDE6B, INF2, GPRIN3, KICS2, MPI, CNDP1, GNAO1, CACNA1I, CLOCK, OPTN, RTL6, SYNE1, RABGGTA, MCF2L2, GGA2, DHX37, RORA, RIOX2, PRKCQ, NHLRC2, CFAP97, PLXNA3, ZNF197, ZSWIM5, BRF1, PTPRM, GUF1, TRIM14, POGLUT3, GFOD1, CACNB1, ARHGAP5, IDE, IL2RB, IVD, WDSUB1, GCSAM, PTCH1, RASGRP1, FCHSD1, PREPL, DCP1B, ZBTB32, HELB, NAALADL1, FBXO32, COG5, OSBPL7, ABCD2, WDR54, SARS1, PTER, CRTAP, SLFN12L, TMCO4, SLFN13, LTBP4, ENO2, NOP14, XRRA1, PARP3, PIK3R1, BAIAP3, TMTC4, GTF2H2, ABI2, LMAN1, FER, STK39, CITED2, DLG3, GALM, LRRC37A2, CACNA1H, INPP4B, CALHM2, IFI16, PARP15, EFL1, PPM1K, SEL1L3, ADGRG1, SMAD5, TANGO6, ACVR2B, THEMIS, RRS1, ZNF790, PLEKHA5, UST, PCCA, PHLDB1, NIPSNAP1, NIPA1, PFKP, ADAM23, VARS1, SLA2, ZBTB38, BRIP1, SLAMF6, CACNA2D2, ZNF532, TTC31, PTPN4, PYHIN1, ERAP2, TRMT2A, GNPDA2, TNF, ARHGEF12, ENOSF1, H4C16, SLFN5
Column: pnas.2002857117.sd01.xlsx-Downregulated_176-Gene_ID

Genes (167): NFE2L3, OSBPL7, TRMT2A, ITPRIPL1, ZNF790, BRF1, PYHIN1, STAMBP, PARP3, ERAP2, GTF2H2, GALM, BAIAP3, CLOCK, CACNA1H, HELB, ABI2, FER, GMPPB, DCP1B, IDE, TSLIG3B, COBLL1, STK39, PTPRM, ACVR2B, LRIG1, BPI, PLXNA3, CLCC1, PTER, SLFN12L, HSPA1B, PPM1K, NOP14, RORA, LRRC37A2, ZSWIM5, DHX37, GPRIN3, SP140, POGLUT3, GOSR2, RABGGTA, ZBTB32, ARHGEF12, NAALADL1, LMF1, CRTAP, H1-4, MPI, SARM1, SYNE1, IFIT2, TRMT13, ZBTB38, EMB, RRS1, VARS1, IVD, DEFA3, FZD3, ADAM23, PFKP, NHLRC2, TTC12, SLC66A3, ABCD2, PLEKHA5, WDR54, MAP4, CALHM2, FCHSD1, SLFN5, SNTB2, PREPL, OPTN, GNPDA2, LTBP4, GIMAP5, WDSUB1, INPP4B, CACNA2D2, LRP8, IL2RB, POLR2J3, GUF1, CFAP97, ENO2, SYNM, KICS2, LZTR1, XRRA1, TMTC4, HERC6, IFI16, HEG1, PARP15, ENOSF1, RIOX2, PTCH1, SLAMF6, MCF2L2, HLCS, WNT7A, LIN52, CACNA1I, RAP2A, LMAN1, CNDP1, ARHGAP5, TTC31, SYNE2, COG5, SH2D1A, ACAD9, DLG3, SLFN13, FBXO32, LIG3, GGA2, SEL1L3, GPHN, CITED2, UBA7, SMAD5, OTUD7B, THEMIS, CACNB1, TANGO6, PTPN4, TTC22, IFIT1, RTL6, TNF, EFL1, SLA2, INF2, LDOC1, NECTIN3, BRIP1, PHLDB1, GFOD1, GCSAM, TOMM70, CCDC50, PRKCQ, TRIM14, UTRN, PIK3R1, SH3PXD2A, TMCO4, ZNF544, ADGRG1, H4C16, ZNF532, NIPSNAP1, PCCA, OASL, ZDHHC11B, RASGRP1, GNAO1, STING1, NIPA1, PDE6B, UST, ZNF197
Column: pnas.2002857117.sd01.xlsx-Downregulated_176-hgnc_symbol

Paper: PMC7382244
